Paper: PMC12853844
Gene lists read by software from the paper's tables and supplementary files (Rummagene). Names were converted to human gene symbols, whatever the organism studied; row order is not kept.

Column: 41065_2025_631_MOESM2_ESM.xlsx-WGCNA-modulebrown-gene-gene
Genes (836): AACS, AAMP, AARS1, AATF, ABHD14A, ABHD14B, ACBD6, ACO1, ADA2, ADAM15, ADAR, ADI1, ADRM1, AEN, AFTPH, AGA, AHCY, AIG1, AKR1A1, ALDH9A1, ALG14, ALG2, ALG3, ALG8, ALG9, ALKBH3, AMIGO3, ANAPC13, ANAPC16, ANGEL1, ANKRD37, ANKRD46, ANKRD49, ANTKMT, ANXA6, AP3D1, APOL1, APOLD1, AQP3, ARID4B, ARL14EP, ARMCX3, ARPC5L, ASNS, ASPHD2, ATF4, ATF6, ATG4C, ATIC, ATOSA, ATOX1, ATP13A1, ATP2A2, ATP5MC1, ATP6AP1, ATRAID, AUH, AUP1, AVEN, B3GALT6, B4GALT3, BCAP31, BCAS2, BCAT2, BCKDK, BET1, BEX2, BEX5, BHLHA15, BHLHE41, BLNK, BMP6, BOD1, BOLA2B, BST2, BTAF1, BTN3A2, BTN3A3, BUD23, C11orf24, C12orf57, C15orf40, C15orf61, C19orf53, C1GALT1C1, C1orf122, C8orf82, CADPS2, CALU, CANX, CAPN2, CARS1, CASP10, CASP3, CBX7, CCDC127, CCDC50, CCDC51, CCDC69, CCND1, CCR2, CD180, CD1D, CD38, CD48, CD53, CDK2AP2, CDKN1A, CDV3, CEBPG, CERCAM, CERK, CFAP298, CHCHD10, CHCHD4, CHD2, CHID1, CHPF2, CHST12, CHST15, CHTF8, CISD1, CLN5, CLPP, CLPTM1L, CMSS1, CNOT11, CNOT4, COA3, COA4, COG1, COG8, COMMD1, COMMD3, COMMD3-BMI1, COPB1, COPG1, COPS6, COPZ1, COQ4, COX14, COX18, COX5A, COX7C, CPNE5, CREB3, CREB3L2, CRELD2, CRIPT, CRYBG3, CSNK1G3, CSNK2A2, CSTF3, CTHRC1, CUEDC2, CUTA, CUX1, CXXC5, CYB561D2, CYB5R3, CYBA, CYFIP1, CYTIP, DAAM1, DAD1, DAG1, DAP3, DARS1, DBI, DCPS, DDIT4, DDOST, DDRGK1, DDX24, DERL2, DERL3, DESI1, DGKA, DHPS, DHTKD1, DIS3L, DKK1, DNAJA3, DNAJB11, DNAJB9, DNAJC1, DNAJC10, DNAJC19, DNAJC25-GNG10, DPAGT1, DPM3, DRAP1, DUSP12, DUSP28, DUSP5, DYRK4, EBAG9, ECI1, EDEM1, EDEM2, EDF1, EHBP1L1, EIF2A, EIF2AK3, EIF2AK4, EIF2B3, EIF2D, EIF3I, EIF6, EMC6, EMC7, EOLA1, EOLA2, EPM2AIP1, ERG28, ERLEC1, ERP29, ESYT1, ETFRF1, EXOSC5, EXT2, FAM114A2, FAM162A, FAM174A, FAM199X, FAM3C, FBXL8, FBXO25, FBXW7, FCGR2B, FCRLA, FDX1, FKBP11, FKBP2, FMC1, FNDC3A, FOCAD, FOXN3, FOXO1, FRZB, FTO, FTSJ1, FUNDC2, FXYD5, GALNT2, GANAB, GLO1, GLRX2, GLT8D1, GMDS, GNE, GNG7, GNL2, GNPAT, GNPNAT1, GOLPH3L, GOLT1B, GORASP2, GOT1, GPBP1, GPHRA, GPR75-ASB3, GPX4, GPX7, GRHPR, GRSF1, GRWD1, GSPT2, GSTP1, GTF2E2, GZF1, H1-10, H1-2, H2AC19, H2AC6, H2BC12, H2BC12L, H2BC21, H2BC5, HACL1, HAX1, HDDC3, HDLBP, HERC2, HERC5, HEXB, HINFP, HINT2, HLA-B, HLA-F, HMGN3, HMOX2, HP1BP3, HSD17B10, HSD17B8, HSP90B1, HSPA13, HSPA5, HSPA9, HYOU1, IARS1, ICAM2, ICE1, IDE, IDH3A, IFI27, IFI35, IFI6, IFIT5, IFITM1, IFNAR2, IFT20, IFT27, IFT57, IGBP1, IGFLR1, IGIP, IL15RA, IMP3, IMP4, INPP4A, IPO4, IQCB1, IRF1, IRF4, ISG15, ISG20, ISOC2, ITFG1, ITGAE, ITM2C, JAGN1, JMY, JTB, KANK1, KBTBD8, KHDC4, KIAA0040, KIF13B, KRT10, KRTCAP2, LAMC1, LAMP3, LAX1, LDAH, LDLRAP1, LETMD1, LMAN2, LMAN2L, LMBRD2, LOC100996696, LOC101927180, LONP1, LRPAP1, LRRC47, LRRN1, LSM1, LSM10, LSR, LTV1, LY6E, LY96, LYRM1, LYRM4, MAGED1, MAGED2, MAGEH1, MAGT1, MAN1B1, MAN2A1, MANBAL, MANF, MAP4K1, MAPK6, MAPKAPK2, MCCC1, MCEE, MEI1, METTL18, MGAT1, MICOS13, MIEN1, MIF, MIOS, MKKS, MLEC, MMGT1, MOGS, MORF4L2, MPG, MPHOSPH10, MPND, MRPL12, MRPL17, MRPL21, MRPL24, MRPL33, MRPL36, MRPL4, MRPL40, MRPL43, MRPL48, MRPL49, MRPL53, MRPL54, MRPL58, MRPL9, MRPS14, MRPS2, MRPS21, MRPS26, MRPS31, MRPS33, MRPS34, MRS2, MSMO1, MTDH, MTERF4, MTHFD2, MTIF2, MTMR1, MTX2, MTX3, MX1, MYDGF, MYG1, MYO15B, MZB1, NANS, NARS1, NAXE, NCBP2, NCSTN, NDUFA11, NDUFA3, NDUFA8, NDUFAF1, NDUFAF2, NDUFB11, NDUFB5, NDUFC2-KCTD14, NDUFS7, NDUFV1, NEDD8-MDP1, NEU1, NFIL3, NGRN, NHP2, NIPA2, NIT2, NKAP, NME1, NME1-NME2, NME3, NMT1, NOB1, NOC3L, NPRL2, NSA2, NSUN2, NT5C3B, NTAQ1, NTMT1, NUDT5, NUDT9, NUP210, NXT1, OAF, OAS1, OAS2, OCIAD2, ODR4, ORC5, ORMDL2, ORMDL3, OST4, OVCA2, OXER1, OXSM, P2RY8, P4HA1, PACSIN2, PAGR1, PAIP1, PAIP2B, PAK1IP1, PAM, PANK4, PARP1, PARP14, PCK2, PCMTD1, PCYT1A, PDCD2L, PDE4B, PDIA3, PDIA4, PDIA6, PDZRN4, PEBP1, PELI1, PEPD, PEX12, PFDN2, PGAP2, PGRMC2, PHB1, PHF11, PHF8, PHPT1, PIGF, PIGO, PIGP, PIGU, PIM2, PIP4K2C, PITPNA, PITPNB, PJA1, PLAAT3, PLAAT4, PLPP5, PLPP6, PMPCA, PMVK, PNOC, POLB, POP4, POP5, POPDC2, PPCDC, PPIB, PPIL1, PPM1K, PPP1R14B, PPRC1, PQBP1, PRADC1, PRCC, PRDX4, PREB, PRELID1, PRKCQ, PRKCSH, PRKD2, PRPF4, PRPSAP2, PSENEN, PSMB4, PSMB5, PSMB9, PSMD3, PSMG4, PTK2B, PTPMT1, PTRH2, PUS1, PUS3, PUS7, QPRT, R3HDM1, RAB8A, RABAC1, RAD17, RAD50, RALY, RANBP6, RANGRF, RASGRP3, RBIS, RBM15B, RBM4B, RCN1, REEP5, REPIN1, REXO4, RFC1, RHBDD1, RIOK2, RIOX1, RNASEH1, RNASEH2B, RNF113A, RNF185, RNF25, RNMT, RPL26L1, RPL7L1, RPN1, RPN2, RPP40, RPS19BP1, RPS24, RPS27L, RSL1D1, RUSF1, RWDD1, SAMD9L, SAP30BP, SCAMP3, SCAMP5, SCAPER, SCFD2, SCRN1, SDC1, SDC4, SDF2L1, SDF4, SDHA, SEC11C, SEC13, SEC16A, SEC23B, SEC24A, SEC31A, SEC61A1, SEC61B, SEC61G, SECISBP2, SEL1L, SEL1L3, SELENOK, SELENOM, SELENOS, SERP1, SERPINI1, SETBP1, SETD7, SFMBT2, SHISA5, SHQ1, SIGMAR1, SIK1, SIL1, SLAMF7, SLC16A14, SLC1A4, SLC1A5, SLC25A6, SLC30A7, SLC35B1, SLC35B3, SLC35B4, SLC38A1, SLC38A9, SLC3A2, SLC52A2, SLC61A1, SLC9A6, SMAP2, SMIM20, SMPD1, SMYD3, SNAPC5, SND1, SNRPC, SNX27, SPAG4, SPCS1, SPCS2, SPCS3, SPN, SPOP, SRM, SRP19, SRP54, SRP68, SRP72, SRPRB, SS18L2, SSR2, SSR3, SSR4, ST3GAL5, ST3GAL6, ST6GAL1, STAMBP, STARD7, STAT1, STN1, STOML2, STRBP, STT3A, STT3B, STX12, STX5, SULF2, SUMF2, SURF1, SURF4, SYNGR2, TAP1, TAP2, TAPBPL, TATDN1, TBC1D4, TBC1D8, TBC1D9, TCTN3, TENT4A, TENT5C, TEX261, THAP11, THAP5, THUMPD3, TIFA, TIMP1, TLE3, TM2D2, TM9SF1, TM9SF3, TM9SF4, TMBIM6, TMC6, TMCO1, TMED1, TMED10, TMED2, TMED3, TMED9, TMEM109, TMEM147, TMEM184B, TMEM184C, TMEM186, TMEM192, TMEM205, TMEM208, TMEM218, TMEM219, TMEM243, TMEM256, TMEM258, TMEM263, TMEM268, TMEM33, TMEM39A, TMEM39B, TMEM41B, TMEM45A, TMEM59, TMEM87A, TMEM9, TMPPE, TMT1A, TMX2, TNFRSF17, TNS3, TOE1, TOMM5, TOMM70, TOR3A, TP53INP1, TPD52, TRAM1, TRAPPC6A, TRIAP1, TRIB1, TRIM14, TRIM56, TRIM69, TRMT1, TRMT112, TRPT1, TRUB2, TSC22D4, TSEN34, TSLIG1, TSLIG3A, TSTD1, TTC17, TTC19, TUFM, TUSC2, TUT7, TXNDC11, TXNDC15, TZMP1, UAP1, UBA5, UBC, UBE2E2, UBE2G1, UBE2J1, UBE2L6, UBE2Q1, UBE2QL1, UBE3A, UBL7, UBP1, UFC1, UFM1, UFSP2, UGDH, UNC13B, URGCP-MRPS24, UTP4, VDAC2, VKORC1, VOPP1, VPS37B, VPS39, VPS72, WDR45, WDR45B, WDR83OS, WHAMM, XBP1, XPA, XPR1, YARS1, YIF1A, YIPF3, YKT6, YTHDF2, ZBED5, ZBTB16, ZBTB20, ZBTB38, ZFAND2A, ZHX1, ZMPSTE24, ZNF121, ZNF189, ZNF275, ZNF3, ZNF302, ZNF32, ZNF430, ZNF593, ZNF600, ZNF622, ZNF706, ZNF766, ZNF791, ZNRD2

Column: 41065_2025_631_MOESM3_ESM.xlsx-venn_genes-Gene
Genes (23): CADPS2, COMMD3-BMI1, FBXL8, FBXW7, HERC5, ISG15, PDZRN4, PELI1, PREB, RNF25, SIK1, SRM, SSR3, TLE3, TRIM69, UBA5, UBE2E2, UBE2G1, UBE2J1, UBE2L6, UFM1, ZBTB20, ZBTB38
